Paper: PMC12683708 (part 2 of 2)
Source: Rummagene, which extracts columns of genes from supplementary tables. Genes are given as human symbols even where the study used another organism, and not in the table's order.

Column: MRD-92-e70073-s003.xlsx-bEF_SUS_FC_0_2_AdjPvalue_0_01-Gene_name
Genes (1452): ABHD14A, ABHD3, ABI2, ABL1, ABTB3, ACADSB, ACCS, ACKR3, ACOX2, ACSL5, ACSS3, ACTA2, ACTG2, ACVR2A, ACVRL1, ADAM12, ADAM15, ADAM33, ADAM8, ADAMTS10, ADAMTS14, ADAMTS2, ADAMTS20, ADAMTS3, ADAMTS4, ADAMTS6, ADAMTS9, ADAMTSL1, ADCY3, ADCY7, ADD2, ADGRA3, ADGRE5, ADHFE1, ADM, ADRB2, AEBP1, AFAP1, AFF3, AGMO, AGTR1, AHNAK2, AHR, AIDA, AIF1L, AJAP1, AJUBA, AK4, AKAP1, AKAP12, AKAP6, ALCAM, ALDH18A1, ALPK3, ALX3, AMOTL1, AMPD2, ANGPTL1, ANGPTL2, ANGPTL4, ANKRD1, ANKRD29, ANKRD45, ANTXR1, ANTXR2, ANXA13, ANXA4, ANXA5, AOPEP, AP1M1, AP1S2, APBA1, APBB1, APBB1IP, APBB2, AQP1, AR, ARHGAP23, ARHGAP24, ARHGAP29, ARHGAP31, ARHGEF10, ARHGEF10L, ARHGEF17, ARHGEF2, ARHGEF25, ARHGEF40, ARHGEF6, ARHGEF9, ARID5B, ARL3, ARL4A, ARMCX1, ARMCX2, ARMCX4, ARMH4, ARPP21, ARRDC4, ARSG, ARSH, ARSJ, ASPH, ASPN, ATOH8, ATOSA, ATP10A, ATP6V0E2, ATP6V1B1, ATP6V1G2, ATP8B4, ATRNL1, AURKC, AUTS2, AVIL, AXL, B4GALT2, B4GALT4, B9D2, BACE2, BAHCC1, BCAT2, BCHE, BCL11A, BCL11B, BCL2, BCL6, BCL9, BDH1, BDH2, BDKRB2, BDNF, BEAN1, BEND6, BEND7, BEX2, BEX3, BGN, BICC1, BMP1, BMP2, BMP6, BMPR1B, BMPR2, BNC2, BOC, BPGM, BTBD19, C1D, C1QTNF1, C1QTNF2, C1QTNF3, C1QTNF6, C1QTNF7, C1R, C1S, CA13, CA4, CABP7, CACHD1, CACNA1A, CACNA1C, CACNA1G, CACNA2D1, CADPS, CALCB, CALD1, CALHM2, CALHM5, CALU, CALY, CAMK2D, CARD11, CARD19, CASP4, CASQ1, CAV1, CAVIN1, CAVIN3, CBFA2T3, CBLB, CBX6, CBX7, CC2D2A, CCDC149, CCDC184, CCDC3, CCDC39, CCDC66, CCDC80, CCDC88A, CCDC92, CCL2, CCN2, CCN3, CCN4, CCN5, CCND1, CCND2, CCPG1, CD1D, CD200, CD200R1L, CD207, CD248, CD274, CD276, CD302, CD3G, CD44, CD47, CD58, CD59, CD99, CD99L2, CDC42EP3, CDC42EP4, CDC42EP5, CDH10, CDH11, CDH13, CDH2, CDH8, CDKL4, CDKN2A, CDKN2B, CDON, CELF2, CEMIP, CEND1, CEP41, CEP85L, CERCAM, CERK, CFAP126, CFAP36, CFAP418, CGREF1, CHAC1, CHD3, CHN1, CHN2, CHPF2, CHRDL1, CHST10, CHST2, CHST3, CHSY1, CHSY3, CITED4, CLDN15, CLEC11A, CLIC2, CLIC5, CLIP3, CLMP, CMAS, CMTM3, CNKSR2, CNKSR3, CNMD, CNN1, CNRIP1, CNTLN, COL11A1, COL12A1, COL14A1, COL15A1, COL16A1, COL18A1, COL1A1, COL1A2, COL27A1, COL3A1, COL4A1, COL4A2, COL5A1, COL5A2, COL6A1, COL6A2, COL6A3, COL8A2, COLEC12, COLGALT1, COPG2, COPZ2, COQ9, COX7A1, CPEB1, CPED1, CPLANE1, CPNE2, CPNE8, CPZ, CRABP1, CRABP2, CREB3L1, CREB3L2, CRIM1, CRISPLD2, CROT, CRYBA4, CRYBB1, CRYBG1, CSF1, CSMD2, CSRP1, CTF1, CTHRC1, CTSK, CTSS, CTSV, CTTNBP2, CUL7, CXCL11, CXCL12, CXCL3, CXCL5, CXCL8, CXCL9, CXCR4, CYB5R2, CYBRD1, CYP1B1, CYP26B1, CYP2B6, CYP2R1, CYP4V2, DAAM2, DACT1, DAGLA, DCHS1, DCN, DDAH1, DDAH2, DDR2, DENND2B, DGKB, DHRS4, DHRS7, DIRAS3, DISP1, DIXDC1, DKK2, DKK3, DLC1, DLG2, DLG4, DLX1, DLX2, DMRT2, DNAL1, DNM1, DOK5, DPP7, DPT, DPY19L1, DPYSL2, DPYSL3, DPYSL4, DRAM1, DSC3, DSE, DSEL, DTWD1, DTX3, DTX3L, DUSP10, DUSP18, DUSP6, DYNC2I1, DZIP1, DZIP1L, EBF1, EBF3, ECHDC3, ECM2, EDIL3, EDN1, EDNRA, EEF2K, EEPD1, EFEMP1, EFEMP2, EGR1, EHD2, EHD3, EHHADH, EID1, EIF4G3, ELK3, ELN, ELOVL4, ELOVL7, EMILIN1, EMILIN2, EML5, EMP1, EMP2, EMP3, EMX2, EN1, ENC1, ENDOD1, ENG, ENO2, ENOX1, ENPP2, EPB41L2, EPDR1, EPHA4, EPHA5, EPHB3, EPS8, ERG, ESM1, ETFRF1, ETS1, ETV1, ETV5, ETV6, EVC, EVC2, EVI2A, EYA4, F13A1, F5, FABP3, FABP4, FABP7, FAIM2, FAM110B, FAM13B, FAM13C, FAM149A, FAM171A1, FAM174B, FAM217B, FAM3C, FAM43A, FANCL, FAP, FAT4, FAXC, FBLN1, FBLN5, FBN1, FBN2, FBXL14, FBXL16, FBXL7, FBXO32, FCGR1A, FCGRT, FEZ1, FGF10, FGF18, FGF19, FGF7, FGFR1, FGFR2, FGL1, FHDC1, FIBIN, FILIP1L, FIZ1, FKBP10, FKBP14, FKBP7, FKBP9, FLI1, FLNA, FLRT2, FLRT3, FLT1, FLT3LG, FMNL3, FMOD, FN1, FNDC1, FNDC3B, FNDC4, FOSL1, FOSL2, FOXO1, FOXP1, FOXP2, FRMD4A, FRMD6, FSIP1, FST, FSTL1, FXYD5, FXYD6, FYN, FZD1, FZD2, GAA, GABRE, GAL3ST4, GALC, GALNT16, GAS1, GASK1B, GDAP1, GDAP1L1, GDNF, GEM, GFOD1, GFPT2, GFRA4, GHR, GIMAP5, GIMAP8, GJA1, GLB1L, GLCCI1, GLDC, GLI3, GLIS2, GLT8D2, GNA14, GNAT1, GNB5, GNG11, GNG2, GNG7, GOLIM4, GOLM1, GORAB, GPC3, GPC4, GPCPD1, GPNMB, GPR173, GPR176, GPR63, GPR65, GPR68, GPSM1, GPX7, GPX8, GRAMD1B, GREM1, GRIK5, GRK3, GRP, GSC2, GSDMD, GSN, GSTA4, GSTZ1, GUCY1B1, HACD4, HAND2, HAPLN3, HAS2, HAUS3, HDAC4, HDAC7, HEG1, HERC5, HERC6, HFE, HGF, HHIPL1, HIC1, HIVEP3, HLCS, HLF, HMCN1, HNMT, HOMER1, HOXA10, HOXA11, HOXA5, HOXA6, HOXA7, HOXA9, HOXC10, HOXC11, HOXC5, HOXC6, HOXC8, HOXD8, HP1BP3, HPGD, HRCT1, HS3ST2, HS3ST3A1, HS3ST3B1, HS6ST1, HSD11B1, HSPA12A, HSPA12B, HSPB6, HSPB7, HTR1B, HTRA1, HTRA3, HUNK, ICA1, ID1, ID3, ID4, IER5L, IFI27, IFI44L, IFI6, IFIT1, IFIT3, IFIT5, IFNAR1, IFNAR2, IFNGR2, IFT122, IFT38, IFT56, IFT70A, IFT74, IFT80, IGDCC4, IGF1R, IGF2BP2, IGFBP2, IGFBP4, IGFBP5, IGFBP7, IGSF8, IL15, IL15RA, IL18R1, IL27RA, IL34, IL4R, IL6, IL7, INHBA, INHBB, INKA1, INSC, IQCE, IRAG1, IRAK3, IRF1, IRF2BP2, IRX1, IRX2, IRX5, ISL1, ITGA1, ITGA11, ITGA8, ITGA9, ITGAE, ITGAV, ITGB1, ITGB3, ITGB5, ITGB8, ITPR1, JADE1, JADE2, JAG1, JAK1, JAK2, JAKMIP2, JAM2, JAM3, JAZF1, JCAD, JOSD2, JRKL, KANK2, KATNAL1, KCNAB1, KCNE4, KCNJ2, KCNJ5, KCNK12, KCNK6, KCNMB4, KCNT2, KCTD12, KHK, KIAA0408, KIAA1191, KIF13A, KIF26B, KIFAP3, KITLG, KLB, KLF2, KLHDC1, KLHL29, KLHL32, KLHL42, KLHL5, KLHL7, KLHL9, KMT2E, L1CAM, LAMA3, LAMA4, LAMB1, LAMB2, LARGE1, LARP6, LDLR, LDLRAD3, LETMD1, LFNG, LGALS8, LGR4, LIMD2, LIMS2, LIN7A, LIPG, LMCD1, LMO7, LMOD1, LOX, LOXL1, LOXL2, LOXL4, LRCH2, LRFN4, LRIG3, LRP1, LRP11, LRP3, LRRC27, LRRC32, LRRC34, LRRC49, LRRC55, LRRC8C, LRRN3, LRRN4CL, LSAMP, LTBP2, LTBP3, LTBP4, LTBR, LUM, LURAP1L, LVRN, LY96, LYST, LZTFL1, MACIR, MAF, MAGED2, MAGEF1, MAGEH1, MAN1A1, MAN1C1, MAP1A, MAP1B, MAP1LC3B, MAP3K7CL, MAP7D1, MAP7D3, MAPRE2, MARCHF3, MARCHF8, MARVELD1, MASP1, MATCAP2, MATN2, MBD2, MBD5, MBLAC2, MBNL1, MBNL2, MCC, MCUB, MDGA1, ME1, ME3, MECOM, MEDAG, MEF2C, MEIS1, MEIS2, MEST, MFAP2, MFAP5, MFGE8, MFHAS1, MFSD2A, MGP, MGST3, MICAL2, MID1, MIGA1, MINDY4, MITF, MKX, MLH3, MLLT6, MMD, MME, MMP14, MMP16, MMP19, MMP2, MMP28, MOCOS, MPDZ, MRC2, MREG, MRGPRF, MSC, MSI2, MSRB3, MTCL1, MTERF1, MTMR9, MXI1, MXRA5, MXRA8, MYH10, MYLK, MZF1, NALF1, NANP, NAP1L5, NAV1, NAV3, NBEA, NCAM1, NCKAP5L, NCOA7, NDP, NDRG1, NEDD9, NEFH, NEK6, NELL2, NENF, NEO1, NES, NEURL1B, NEXN, NFATC4, NFIA, NFIB, NFIC, NFIX, NGF, NHS, NHSL2, NIBAN1, NIBAN2, NIBAN3, NID1, NID2, NIPAL4, NIPSNAP2, NKAIN1, NKAPL, NLN, NNAT, NNT, NOG, NOTCH1, NOTCH2, NOVA1, NPEPL1, NPR3, NR2F1, NR2F2, NR3C1, NR4A1, NR4A3, NREP, NRG1, NRN1, NRP1, NRP2, NT5M, NTN1, NTN4, NTNG2, NTS, NUAK1, NUMBL, NXPH2, NXPH3, ODAD2, OGN, OLFML1, OLFML2A, OLFML2B, OLFML3, OLR1, OMD, ORAI2, ORAI3, OSCAR, OSCP1, OSR1, OXCT1, P2RX7, P3H1, P3H2, P3H4, P4HA2, P4HA3, PABPC5, PALM2AKAP2, PALM3, PAM, PAPPA, PAPSS2, PARD6G, PARP14, PARP3, PARP4, PARP8, PARP9, PARVA, PAX6, PBX3, PCDH18, PCDH7, PCDH9, PCDHGC3, PCGF5, PCK2, PCOLCE, PCSK1N, PCSK6, PCYOX1, PCYT1B, PDCD4, PDE3A, PDE4A, PDE4B, PDE7B, PDGFC, PDGFD, PDGFRA, PDGFRB, PDGFRL, PDLIM2, PDZD2, PDZRN3, PEAR1, PEG10, PELI2, PGGHG, PHACTR3, PHETA2, PHF6, PHGDH, PHLDA1, PHLDB2, PHTF1, PHYHD1, PI15, PIANP, PID1, PIERCE2, PIK3CD, PIMREG, PITPNM2, PITPNM3, PKD2, PKIG, PLAC9, PLAGL1, PLAT, PLAUR, PLEK2, PLEKHG1, PLOD1, PLS3, PLXDC2, PLXNA3, PMP22, PNKD, PNPLA4, PODN, PODNL1, POFUT4, POGLUT3, POLI, PON2, POSTN, PPA1, PPFIA4, PPFIBP1, PPIC, PPM1K, PPP1R3C, PPP1R3E, PPP1R42, PPP2R2B, PPP3CA, PPP3CB, PRAF2, PRDM5, PRDM6, PRDM8, PRELP, PREX1, PREX2, PRICKLE1, PRKACB, PRKAR2B, PRKCA, PRKD1, PRKD3, PRKRA, PROS1, PRR16, PRR5L, PRRG1, PRRX1, PRRX2, PRSS35, PSD3, PSMB10, PSMB8, PSPH, PTCH2, PTGDR, PTGFR, PTGFRN, PTGR3, PTGS1, PTN, PTPN12, PTPRD, PTPRE, PTPRM, PTPRR, PTPRS, PTPRU, PTX3, PYCR1, PYGL, QPCT, RAB12, RAB2B, RAB31, RAB38, RAI14, RAI2, RAMP2, RARB, RASL11B, RASL12, RASSF1, RASSF2, RASSF4, RB1, RBFOX2, RBL2, RBM43, RBMS3, RBP4, RCAN2, RCBTB2, RCN1, RCN3, RCSD1, RDH10, RDH5, RECK, RFLNA, RFLNB, RFTN2, RGCC, RGL1, RGL2, RGMB, RGS17, RGS3, RGS4, RGS7, RHOBTB1, RHOQ, RILPL1, RIMS1, RIN2, RIPK3, RND3, RNF125, RNF144A, RNF150, RNF169, RNF34, ROBO1, ROR1, ROR2, RPS6KA2, RSPO2, RSPO3, RTP4, RUNX1, RUNX1T1, RUNX2, RUNX3, RUSC2, S100A4, S1PR2, S1PR3, SACS, SAMD11, SAMD4A, SAMD9, SARDH, SARM1, SASH1, SCARA3, SCARF2, SCD5, SCFD2, SCG5, SCHIP1, SCLY, SCMH1, SCML1, SCN2A, SCN3A, SCN9A, SDC2, SDC3, SDCCAG8, SEC22B, SEC23A, SEC24D, SELENON, SELENOV, SEMA3A, SEMA3C, SEMA3D, SEMA3E, SEPTIN6, SEPTIN9, SERINC3, SERPINE2, SERPINF1, SERPINH1, SERTAD4, SETBP1, SFRP2, SFRP4, SFXN1, SFXN3, SGCB, SGCD, SGCE, SGSM2, SGTB, SH2D5, SH3BGR, SH3D19, SH3PXD2B, SHOX2, SIGLEC10, SIRPA, SIX1, SIX2, SIX5, SLAMF9, SLC17A9, SLC18B1, SLC1A3, SLC1A4, SLC1A5, SLC20A2, SLC22A15, SLC22A17, SLC25A26, SLC2A10, SLC2A6, SLC35D2, SLC38A5, SLC39A13, SLC39A6, SLC4A3, SLC4A4, SLC4A7, SLC6A17, SLC6A9, SLC7A2, SLC8A1, SLC9A9, SLIT3, SMAD3, SMAD5, SMAD6, SMAD9, SMARCA2, SMARCD3, SMIM3, SMO, SMOC1, SMOC2, SMPD1, SMURF2, SNAI2, SNCAIP, SNPH, SOCS5, SORBS2, SORBS3, SORCS2, SOX11, SOX12, SOX4, SOX5, SOX9, SP110, SP9, SPAG8, SPARC, SPATA20, SPATS2L, SPEG, SPHK1, SPIN4, SPOCK1, SPON2, SPOP, SPP1, SPRY1, SPRY2, SPTAN1, SPTBN1, SQOR, SRGAP1, SRPX, SRPX2, SSBP2, SSBP4, SSPN, SST, ST3GAL1, ST3GAL2, ST3GAL5, ST7, STAC, STAMBPL1, STARD13, STARD3NL, STAT1, STAT3, STAT5A, STAT5B, STAT6, STEAP1, STEAP2, STING1, STK38, STX10, STX2, SULF1, SULF2, SULT1A1, SYDE1, SYNC, SYNE1, SYNPO, SYNPO2, SYT11, SYT4, SYTL2, TAGLN, TAMALIN, TAPBP, TBC1D2B, TBCE, TBX15, TBX18, TBX20, TBX5, TBXA2R, TCEAL9, TCF12, TCF4, TCF7L2, TCFL5, TCIM, TCP11L2, TENM3, TENM4, TENT5A, TFPI2, TGFB1, TGFB1I1, TGFB2, TGFB3, TGFBI, TGFBR2, THBS1, THBS2, THBS3, THRA, THSD1, THY1, TICAM2, TIMP2, TIMP3, TINAGL1, TIRAP, TLCD5, TLE2, TLR2, TLR3, TM4SF1, TMCC1, TMEFF2, TMEM119, TMEM131L, TMEM132C, TMEM132D, TMEM150C, TMEM158, TMEM17, TMEM176A, TMEM178A, TMEM185B, TMEM200B, TMEM202, TMEM204, TMEM255A, TMEM26, TMEM263, TMEM44, TMEM45A, TMEM47, TMSB4X, TNC, TNFAIP6, TNFRSF1A, TNFSF18, TNS1, TNS3, TOX, TPM1, TPM2, TRAF5, TRIB2, TRIM16, TRIM34, TRIM38, TRIM44, TRIM45, TRIQK, TRPC1, TRPC4, TSC22D3, TSHZ1, TSHZ3, TSKU, TSPAN11, TSPAN3, TSPAN5, TTC23, TTC28, TTC3, TTC8, TTLL7, TTPAL, TTR, TUBA1A, TUBB6, TWIST1, TWIST2, TXNIP, UBA7, UCHL1, UCK2, UGGT2, UHRF2, UNC5C, UPP1, USP13, UTRN, VAMP5, VASH2, VASN, VAT1L, VCAN, VDR, VEGFC, VGF, VGLL3, VIM, VKORC1, VLDLR, VSTM4, WDR35, WFDC1, WNT2, WNT5A, WNT9A, XDH, XG, ZBED5, ZBED8, ZBTB20, ZBTB38, ZBTB47, ZCCHC24, ZDHHC1, ZDHHC2, ZEB1, ZEB2, ZFHX4, ZFPM2, ZHX1, ZHX2, ZKSCAN2, ZNF175, ZNF177, ZNF25, ZNF266, ZNF354B, ZNF385D, ZNF397, ZNF398, ZNF41, ZNF428, ZNF445, ZNF462, ZNF469, ZNF470, ZNF484, ZNF512B, ZNF521, ZNF565, ZNF569, ZNF580, ZNF596, ZNF629, ZNF660, ZNF667, ZNF672, ZNF696, ZNF70, ZNF71, ZNF713, ZNF8, ZNF827, ZPBP, ZSCAN2, ZSCAN26

Column: MRD-92-e70073-s003.xlsx-SUS_bEF_FC_5_AdjPvalue_0_01-Gene_name
Genes (1275): A4GALT, ABCA3, ABCC2, ABCC5, ABCG5, ABHD12, ABHD2, ABHD6, ABLIM2, ABTB2, ACAA1, ACO2, ACP3, ACP5, ACSL3, ACSL6, ACSM3, ACSS1, ACTN4, ACVR2B, ACY1, ADA, ADAM11, ADAM9, ADAP2, ADCYAP1, ADGRA1, ADGRF5, ADGRG1, ADGRG2, ADGRL3, ADM2, ADORA2A, ADRA2C, ADRB3, AFAP1L2, AFDN, AGRN, AGTRAP, AICDA, AIF1, AIFM3, AKR1B1, ALAD, ALAS2, ALDH1A2, ALDH1A3, ALOX5, ALS2CL, AMDHD1, AMN, AMOT, AMPD3, ANK3, ANKH, ANO3, ANO9, ANXA8L1, AP1M2, AP1S3, AP3M2, APOBEC2, AQP11, AQP3, ARG2, ARHGAP26, ARHGAP27, ARHGAP45, ARHGAP8, ARHGDIB, ARHGEF16, ARHGEF28, ARHGEF37, ARHGEF4, ARID3A, ARL13A, ARL14EPL, ARL5B, ARRB2, ARVCF, AS3MT, ASAP1, ASAP2, ASCL2, ASRGL1, ASTN2, ATF7IP2, ATP13A4, ATP1A1, ATP1B3, ATP6V0A4, ATP6V0D2, ATP6V1A, ATP6V1C2, ATP6V1G3, ATP8A1, ATP9A, B3GALT5, B3GAT1, B3GNT2, B3GNT3, B3GNT4, B3GNT6, B3GNT7, B3GNT8, B4GALNT2, B4GALNT3, B4GALNT4, B4GALT3, B4GALT5, BAG2, BAIAP2, BAIAP2L1, BAMBI, BARD1, BASP1, BBOX1, BCAM, BCAS1, BCL2L11, BCL2L14, BCL7A, BEST2, BEX2, BEX5, BFSP1, BHLHE23, BICDL1, BICDL2, BIN2, BLNK, BNIPL, BOK, BRI3BP, BSPRY, BTBD1, BTBD3, C3, CA10, CA9, CACNA2D2, CACNG7, CADM3, CALB1, CALML5, CAMKV, CAMSAP3, CAMTA1, CAPN5, CAPN6, CAPSL, CARD10, CARD14, CARMIL1, CARNS1, CBLC, CCDC152, CCDC18, CCDC180, CCDC192, CCDC68, CCDC77, CCDC9, CCRL2, CCSER1, CD14, CD19, CD24, CD38, CD48, CD8A, CDA, CDC42BPG, CDC42EP1, CDC42SE2, CDH1, CDH17, CDK18, CDKN1C, CDS1, CDX2, CDX4, CEACAM19, CECR2, CELSR1, CENPI, CERS3, CERS4, CES4A, CFAP206, CFD, CFI, CGA, CGN, CGNL1, CHAT, CHD7, CHL1, CHML, CHP2, CHST15, CIDEA, CIST1, CKB, CKMT1A, CLCN3, CLCN5, CLDN1, CLDN23, CLDN3, CLDN4, CLDN6, CLDN7, CLIC1, CLN3, CLN8, CLSTN2, CMTM4, CMTM8, CNDP1, CNDP2, CNKSR1, CNOT1, CNPY1, COBL, COL23A1, COL4A5, COMT, CORO6, CORO7, COTL1, COX6B2, CPQ, CPXM2, CRACDL, CRB3, CRCT1, CRIPTO, CRISP2, CRLF3, CRYBG2, CSGALNACT1, CSRP2, CSTF2, CTNND1, CTNS, CTSD, CTSL, CXADR, CYB561, CYB5R4, CYFIP2, CYP11A1, CYP19A1, CYP2S1, CYP3A5, CYP4F2, CYRIA, DACT2, DAPK1, DAPK2, DAPP1, DCBLD1, DCXR, DDR1, DEDD2, DEGS2, DENND2D, DGKD, DHRS9, DIPK1B, DLK1, DLL1, DLL3, DLX3, DLX4, DLX5, DLX6, DMBX1, DMRTA2, DNA2, DNAAF11, DNAJB8, DNAJC22, DNAJC6, DNASE1L3, DNMT3A, DNMT3B, DOC2B, DOCK11, DOCK2, DOCK5, DOCK8, DPEP1, DPP4, DPPA2, DPPA4, DRC1, DSC1, DSC2, DSCAML1, DSG2, DSG3, DSP, DUSP8, DYDC1, DYRK3, ECI2, EDEM1, EFHB, EFHD1, EFNA1, EFNA4, EFR3B, EHF, ELF3, ELF5, ELMO3, ELOVL2, ELOVL6, EN2, ENDOU, ENPP3, ENPP5, ENPP6, ENTPD1, ENTPD2, ENTPD3, ENTREP1, ENTREP2, EPB41L5, EPCAM, EPHA1, EPHB6, EPHX2, EPOP, EPPIN, EPPK1, EPS8L1, EPS8L2, ERBB3, ERICH4, ESAM, ESPN, ESRP1, ESRP2, ESRRB, ESRRG, ESYT3, ETNK2, EVPL, EXOC3L4, EZR, F11R, F2, F2R, F2RL1, F3, FA2H, FADS1, FADS2, FADS6, FAIM, FAM124A, FAM131C, FAM169A, FAM181B, FAM184A, FAM221A, FAM234A, FAM234B, FAM3D, FAM81A, FASN, FBLN7, FBXO2, FBXO36, FCGR2B, FCHSD2, FDXR, FGD3, FGFR3, FGG, FHIP1A, FICD, FLT3, FLVCR2, FOLR1, FOXA3, FOXF2, FOXG1, FOXI3, FOXJ1, FOXK1, FOXL2, FOXQ1, FOXRED2, FRK, FRRS1, FURIN, FUT1, FUT2, FUT6, FXYD4, FYB1, FYB2, FZD10, FZD5, FZD7, GAL3ST1, GAL3ST2, GALM, GALNT10, GALNT12, GALNT15, GALNT3, GATA2, GATA3, GATA4, GATA6, GBGT1, GBP4, GBX2, GCA, GCGR, GCH1, GCNT1, GCNT2, GCNT3, GDPD2, GET4, GGCT, GGT1, GGTA1, GINS2, GIPC2, GJB2, GK5, GLIPR1, GLRX, GLT1D1, GM2A, GMPR, GNA15, GNAS, GNAZ, GNPDA1, GOT1L1, GPA33, GPAT3, GPD1L, GPD2, GPLD1, GPR157, GPR27, GPR34, GPRC5C, GPX1, GRAMD1C, GRAP, GRB7, GREB1, GREB1L, GRHL1, GRHL2, GRHL3, GRTP1, GRXCR2, GSDMC, GSR, GSTA3, GTF2A1L, GTSF1, H2BC12, H6PD, HAAO, HBEGF, HBQ1, HES6, HEYL, HIC2, HID1, HKDC1, HMGA1, HOOK1, HOOK2, HPN, HPSE, HS3ST6, HSD17B1, HSD17B11, HSD3B1, IFNLR1, IGF2BP1, IGSF3, IGSF5, IL17REL, IL1RN, IL20RB, IL36RN, IL4I1, IL6R, ILDR1, IMPA2, INAVA, INPP5A, INPP5D, IPCEF1, IQGAP2, IRF5, IRF6, IRF8, IRX4, ISYNA1, ITGAL, ITGB2, ITGB6, ITGB7, ITPK1, ITPKB, ITPR3, ITPRID2, JAG2, JPH4, JPT1, JUP, KCNA7, KCNB2, KCNH2, KCNK5, KCNK7, KCNN2, KCNT1, KCTD14, KCTD8, KDF1, KEL, KHDRBS3, KHSRP, KIF13B, KIF21A, KIF26A, KIF5C, KIFC3, KLF15, KLF5, KLHDC8A, KLHL23, KLHL40, KLK10, KLK14, KLK5, KLK6, KLK7, KLRG2, KMT5C, KRT14, KRT15, KRT18, KRT19, KRT5, KRT8, KRTCAP3, KSR1, KYAT1, LAD1, LARGE2, LCK, LCP1, LGALS3, LGALS9, LHX2, LIMK1, LIMK2, LIN28A, LIN28B, LIN9, LIPH, LITAF, LIX1, LLGL2, LMNTD2, LMO1, LMX1B, LPAR2, LPCAT4, LRATD1, LRBA, LRP2, LRPAP1, LRRC1, LRRC2, LRRC57, LRRC66, LRRC8D, LSR, LTF, LY6E, LY6G6C, LY6G6D, LY6K, LY75, LYN, LYPD3, LYPD5, LYPD6, M1AP, MAB21L3, MACROH2A2, MAD2L2, MAFA, MAL2, MAOB, MAP3K1, MAP3K11, MAP3K9, MAP4K1, MAP7, MAPK10, MAPK15, MAPK4, MAPK8IP1, MAPK8IP2, MARCKSL1, MARVELD2, MARVELD3, MATCAP1, MATK, MATN3, MBNL3, MCF2L, MCOLN2, MCTP2, MERTK, METTL13, METTL27, MFAP3L, MFSD6, MFSD6L, MGAT4A, MGAT5B, MGLL, MICALL2, MID2, MINDY2, MISP, MKRN3, MLH1, MLXIPL, MMP15, MMP9, MNMIP1, MNX1, MOGAT1, MOGAT3, MORN3, MPIG6B, MPP1, MPP2, MPP7, MPPE1, MPV17L2, MPZL2, MPZL3, MRGPRX2, MRLN, MS4A8, MSI1, MT1E, MTARC1, MTARC2, MTMR11, MTUS2, MUC1, MUC13, MX2, MYCN, MYL3, MYO1D, MYO5B, MYO5C, MYOM1, MYZAP, NAA11, NAALAD2, NAGA, NAPSA, NCCRP1, NCEH1, NDFIP2, NDRG2, NECTIN2, NET1, NEU1, NFE2, NFE2L3, NGEF, NGFR, NHLRC3, NHSL3, NIPAL1, NKX2-5, NKX3-1, NKX6-2, NLRP12, NME5, NMRAL1, NOCT, NOD1, NOS2, NOXA1, NPBWR1, NPC1, NPL, NPR1, NPTX2, NR3C2, NR6A1, NRTN, NRXN2, NT5DC1, NT5DC3, NTF4, NTN5, NTSR1, NUDT10, NUP210, NXNL2, OCLN, OR4C45, ORC1, OSBP2, OSGIN1, OSGIN2, OTOP1, OTUD7B, OVOL1, OVOL2, P2RX3, P2RY2, PADI2, PAGE4, PAK6, PARD6B, PARM1, PATJ, PAX8, PCDH1, PCDHAC2, PCED1B, PDE1B, PDE9A, PDGFA, PDGFB, PDPN, PDX1, PDXK, PEG3, PELI3, PELP1, PERP, PGAM2, PGAP1, PGLYRP2, PGR, PHEX, PHGR1, PHLDA2, PHOSPHO1, PIGH, PIGZ, PIK3CB, PIK3R5, PIM2, PINLYP, PIP4K2A, PIP5K1C, PKD2L1, PKIA, PKIB, PKP1, PKP2, PLA2G15, PLA2G7, PLAAT1, PLAU, PLBD1, PLCD3, PLCL2, PLCXD1, PLEKHA7, PLEKHG6, PLEKHH1, PLIN3, PLPP4, PLS1, PM20D1, PM20D2, PNPLA2, POF1B, POLD1, POLE2, POU3F3, PPARGC1B, PPIF, PPIL6, PPM1H, PPM1J, PPM1L, PPP1R14A, PPP1R14D, PPP1R1A, PPP1R1C, PPP2R2C, PRKCG, PRKCH, PRKCZ, PRKX, PRL, PRODH, PROM1, PROM2, PROSER2, PRPH, PRPS2, PRPSAP1, PRR12, PRRG2, PRRG4, PRSS22, PRSS8, PRXL2A, PSD4, PTDSS2, PTGDS, PTGES, PTGR1, PTGS2, PTPN13, PTPN14, PTPN3, PTPN4, PTPN5, PTPRH, PTPRJ, PTPRK, PYGM, PYY, QTRT1, RAB11FIP1, RAB11FIP4, RAB15, RAB17, RAB25, RAB27B, RAB37, RAB39A, RAB6B, RAC2, RAD54L, RADX, RAET1G, RALGAPA2, RALGPS1, RAP1GAP, RAPGEF5, RARRES1, RASD1, RASEF, RASGEF1A, RASGRP2, RASGRP4, RASSF6, RASSF7, RAX, RBBP8NL, RBFOX3, RBM24, RBM46, RBM47, RBMXL2, RCC2, RDH12, RECQL4, REEP1, REG3G, REL, RESF1, RETREG1, RGS14, RHBDL2, RHBG, RHEBL1, RHOU, RHOV, RHPN2, RIMKLA, RIMS4, RIN3, RIPK4, RIPOR3, RIPPLY2, RNASE1, RNASE6, RND2, RNF112, RNF128, RNF141, RNF186, RNF212B, RNF39, RNF43, RNPEP, RORA, RPP25, RPS6KA1, RPS6KA5, RTKN2, RTN1, RTN4R, RTN4RL2, S100A1, S100A14, S100A16, S100A8, S100G, SACK1B, SACK1C, SACK1F, SACK1G, SACK1H, SALL2, SALL4, SAMD12, SAMD8, SAPCD2, SBK1, SBSPON, SCARA5, SCIN, SCML4, SCN1B, SCNN1A, SCP2, SCUBE3, SDHC, SEC14L4, SEC14L6, SELENOI, SELENOP, SELPLG, SEMA4A, SEMA4B, SEMA4D, SERAC1, SERINC2, SERPINB5, SERPINB9, SFN, SFT2D1, SFXN5, SGPP1, SH2D2A, SH2D4A, SH3BGRL2, SH3BP1, SH3RF2, SH3TC1, SH3YL1, SHANK2, SHE, SHISA2, SHISA8, SHROOM1, SHROOM2, SHROOM3, SIGIRR, SINHCAF, SLAIN1, SLC10A1, SLC11A2, SLC12A8, SLC13A4, SLC15A1, SLC16A1, SLC16A13, SLC16A14, SLC16A2, SLC16A3, SLC16A6, SLC16A9, SLC19A3, SLC1A1, SLC22A23, SLC23A1, SLC24A4, SLC25A33, SLC26A4, SLC27A2, SLC27A3, SLC29A4, SLC2A1, SLC2A11, SLC2A3, SLC30A2, SLC34A2, SLC35C1, SLC35F1, SLC35G1, SLC36A2, SLC37A1, SLC38A11, SLC38A6, SLC38A9, SLC39A2, SLC39A4, SLC39A8, SLC40A1, SLC43A2, SLC44A2, SLC44A3, SLC44A4, SLC46A2, SLC48A1, SLC4A11, SLC52A3, SLC5A5, SLC66A1, SLC6A1, SLC6A11, SLC6A19, SLC6A20, SLC6A3, SLC6A6, SLC7A4, SLC7A8, SLC9A2, SLC9A3, SLC9C1, SLCO2B1, SLCO4C1, SLCO6A1, SLF1, SLITRK5, SMAGP, SMC5, SMCO4, SMCR8, SMG8, SMIM1, SMPDL3A, SMTNL2, SNAP91, SNTB1, SNX10, SNX8, SOAT1, SORBS1, SORD, SOWAHA, SOWAHB, SOWAHD, SOX13, SOX15, SOX17, SOX18, SOX7, SP6, SP8, SPAG4, SPATA16, SPDYC, SPIB, SPINT1, SPINT2, SPIRE2, SPNS1, SPOCD1, SPSB4, SPTLC3, SRARP, SRC, SRSF12, SS18L2, ST14, ST6GALNAC1, ST6GALNAC2, ST8SIA6, STAP2, STAR, STARD10, STAU2, STC1, STEAP4, STIP1, STK26, STK31, STN1, STON2, STPG1, STRIP2, STX1A, STX3, STYK1, SULT1E1, SULT4A1, SUSD4, SVOPL, SYBU, SYCN, SYCP2L, SYCP3, SYNE4, SYNGR1, SYNGR2, SYNJ2, TACR1, TACSTD2, TAFA5, TAP1, TAT, TBC1D30, TBX1, TBX3, TCAF2, TCHH, TCHHL1, TDRKH, TDRP, TERT, TET1, TFAP2A, TFAP2C, TFAP2E, TFCP2L1, TFDP2, TFPI, TGIF1, TGM1, TGM2, TH, THEM4, THEM6, TIMELESS, TJP1, TJP2, TLCD1, TLR7, TM4SF5, TMC6, TMCC3, TMEM102, TMEM116, TMEM125, TMEM128, TMEM139, TMEM144, TMEM163, TMEM170A, TMEM170B, TMEM171, TMEM184A, TMEM187, TMEM229B, TMEM236, TMEM245, TMEM38A, TMEM40, TMEM45B, TMEM59L, TMEM62, TMEM79, TMEM86A, TMEM87B, TMEM92, TMPRSS2, TMPRSS4, TMTC3, TNFAIP2, TNFRSF21, TNIP1, TNK1, TNNI3, TNNT1, TONSL, TOPAZ1, TOR2A, TOR3A, TP63, TP73, TPD52, TPD52L1, TPPP, TRAPPC3, TRHDE, TRIM10, TRIM15, TRIM50, TRIM6, TRIM63, TRIM7, TRIM71, TRIML2, TRMT112, TRPM1, TRPM4, TRPV5, TRPV6, TSGA10, TSKS, TSPAN1, TSPAN12, TSPAN14, TSPAN15, TSPAN32, TSPAN33, TST, TSTD1, TTPA, TUBA1C, TUBA3E, TUBA4A, TXNDC16, TYRO3, UBAP1L, UBD, UCP2, UGCG, UGT1A6, UHMK1, UNC13D, UNCX, UPK1A, UPK2, UPK3B, URAD, USH1G, USP30, USP43, USP44, VAMP4, VAV1, VAV3, VPS35L, VSIG2, VSTM5, VWA2, VWA7, WASF1, WDR59, WHRN, WLS, WNK4, WNT3A, WNT4, WNT6, WNT7A, WNT7B, XKRX, XPNPEP2, XYLB, YDJC, ZAP70, ZBTB10, ZBTB42, ZBTB8B, ZFP42, ZFYVE28, ZNF215, ZNF280B, ZNRF1, ZP3, ZWINT, ZYG11A, ZYG11B

Column: MRD-92-e70073-s001.xlsx-Feuil1-Unnamed_1
Genes (95): ABCG2, ADAMTS1, ADGRE5, AIF1, AKR1D1, ANKRD1, APOBEC3H, ARHGDIB, ATP2C2, BMP2, BMP7, CA2, CA8, CITED2, COL4A1, COLEC12, CYP26A1, DKK1, DLX5, DLX6, EFNB1, EGR1, ENTPD3, F2RL2, FAM107B, FCGR1A, FES, FGFR2, FKBP10, FKBP11, FST, FURIN, GCNT3, GPRC5B, HAND1, HESX1, HSD17B1, ID1, ID3, IER5L, INPP1, IRX3, IRX4, ITGB2, ITPKB, KLHL25, KRT7, LRATD1, LYPD6, MARCKS, MFSD6, MID1IP1, MIF, MOGAT1, MYL3, NDRG1, PAQR8, PCLAF, PHLDA1, PINLYP, PKD2L1, PKIB, PLA2G7, PMP22, PNKD, PODXL, PRELID2, PRSS12, PRXL2A, QSOX1, RAB33A, RBP4, RHBG, RIPOR2, SCARB1, SLC10A1, SLC16A3, SLC16A9, SLC25A24, SLC27A6, SLC39A2, SLC45A2, SRARP, SSBP2, TBX2, TGM1, TMC6, TMSB10, TNFRSF21, TNFRSF9, TNNC1, TSPAN1, UHRF1, WNT11, YBX3

Column: MRD-92-e70073-s001.xlsx-Feuil1-Unnamed_3
Genes (93): ABCG5, ACOT11, ACTA1, ACTA2, ACTC1, ALDH1A3, ALDH1L2, AQP3, ATP6V0D2, ATP6V1B1, ATP6V1C2, ATP6V1G3, BDNF, BEX2, C3, CALB1, CD48, CD59, CD81, CHRNA3, CLMP, COL1A2, CRABP1, CRYL1, CTSD, CTSV, CYP1A1, CYP2S1, DEGS2, DHRS7, DNAJA4, DNMT3A, DPEP1, DPPA2, DSG3, ENHO, ENPEP, ENPP3, ESRRB, FUCA2, GBP4, GDPD2, GLT1D1, GM2A, GPLD1, GXYLT2, IL1RN, IL2RB, IL36RN, INA, IRF8, KLK10, KLK6, LCK, LCN2, LGALS4, LYPD3, MAEL, MAPK13, MARCHF3, MPZL2, MTHFD1L, MTMR9, MX1, NAGA, NAPEPLD, NDN, PDPN, PLAU, PLEKHO2, PSAT1, RDH12, RHOV, RIMKLB, S100A5, SCUBE2, SERPINB5, SH3BGRL, SLC16A7, SLC35G2, SLC41A1, SORBS1, STEAP3, SYCN, TBC1D4, TMEM37, TNNI3, TRIML2, TSPAN7, UPK1A, UPP1, XPNPEP2, ZNF419
